Paper: PMC11558801
Gene lists read by software from the paper's tables and supplementary files (Rummagene). Names were converted to human gene symbols, whatever the organism studied; row order is not kept.

Column: supplementary_material.pdf-3-Gene_Symbol
Genes (7): PAQR9, PAQR7, PGRMC1, PAQR5, PAQR8, PGRMC2, PAQR6
